Paper: PMC2576343
Source: Rummagene, which extracts columns of genes from supplementary tables. Genes are given as human symbols even where the study used another organism, and not in the table's order.

Column: 1471-2199-9-83.nxml--Signal_transduction
Caption: Real Time PCR System. The gene specific human primers pairs are presented in Table **3**  C/EBPδ and C/EBPδ target gene primers (mouse)C/EBPδASAHLBCAT2GP5ITGB8MKL2MSH5OXA1LPCDH9SCAP2T1A1VDRXPCGAPDH
Genes (95): ACBD5, ADAMTS5, ADAT1, ADGRB3, ADM, ADPRH, ALX4, BCAT2, BCL2L1, BORCS5, CARD19, CCBE1, CCL25, CDC42BPA, COPS9, CRLF3, DBP, DIRAS3, DISC1, DLD, DTNA, DVL3, ERBIN, ESD, ESX1, FGF9, FLI1, FLRT2, GANC, GCAT, GNG10, GP5, GPR160, GTPBP2, H4C6, HCN4, HGS, HSP90AA1, IDNK, INTS6, IRAK2, IRX6, ITGB8, KCMF1, KCND2, KLF6, LOX, LRP1, MEF2B, MRPL35, MRTFB, MSH5, MTMR6, MTPN, NPAS1, OTOF, OTUB1, OXA1L, PCDH9, PCM1, POLR2F, POU2F1, PSMB1, RCC1, RFXANK, RNF34, ROBO3, RPL29, RPP30, RSPH6A, SEPTIN7, SKAP2, SLC25A14, SLC25A51, SLC40A1, SOX4, SPSB3, SSBP2, TAF1A, TBCB, TBP, TENT4B, TGIF2, THBS4, TIA1, TMEM87A, TOP2B, TUSC3, USP48, VAC14, VDR, XPC, YBX3, ZNF20, ZNF573

Column: 1471-2199-9-83.nxml--Gene_name
Caption: Real Time PCR System. The gene specific human primers pairs are presented in Table **3**  C/EBPδ and C/EBPδ target gene primers (mouse)C/EBPδASAHLBCAT2GP5ITGB8MKL2MSH5OXA1LPCDH9SCAP2T1A1VDRXPCGAPDH
Genes (14): BCAT2, BCL2L1, DIRAS3, FGF9, GPR160, ITGB8, MRTFB, MSH5, NAAA, NOCT, OXA1L, SEPTIN7, SKAP2, VDR

Column: 1471-2199-9-83.nxml--Unnamed_0
Caption: Real Time PCR System. The gene specific human primers pairs are presented in Table **3**  C/EBPδ and C/EBPδ target gene primers (mouse)C/EBPδASAHLBCAT2GP5ITGB8MKL2MSH5OXA1LPCDH9SCAP2T1A1VDRXPCGAPDH
Genes (12): BCAT2, GAPDH, GP5, ITGB8, MRTFB, MSH5, NAAA, OXA1L, PCDH9, SKAP2, VDR, XPC
